Paper: PMC4092351
Source: Rummagene, which extracts columns of genes from supplementary tables. Genes are given as human symbols even where the study used another organism, and not in the table's order.

Column: 1746-6148-10-146.nxml--Gene_symbol
Caption: as well. Fasting blood glucose concentrations were not different between groups in our study [1**4**]  Genes associated with blood coagulation, ion binding and transport, and metabolism that had increased expression in adipose tissue of SD- versus LD-housed catsMMRN1PTERZNF385BABCC8ATP1B4ATP2B2CACNA2D1CHRNDPLNSLC8A3SLC9A2RYR3GADL1EPM2APPP1R3AAGLPLA2G4EPKIAPPP2R3AART3IDI1AGTPBP1UCP3
Genes (23): ART3, ATP2B2, PLA2G4E, PTER, IDI1, AGL, ABCC8, RYR3, EPM2A, UCP3, AGTPBP1, SLC8A3, CACNA2D1, PKIA, PPP1R3A, ATP1B4, SLC9A2, GADL1, PLN, ZNF385B, CHRND, PPP2R3A, MMRN1
